Paper: PMC12357956
Gene lists read by software from the paper's tables and supplementary files (Rummagene). Names were converted to human gene symbols, whatever the organism studied; row order is not kept.

Column: 41598_2025_Article_16053.nxml-Table_2-Gene_name
Genes (8): AKT1, EGFR, HSP90AA1, JAK2, PIK3CA, PIK3CB, PIK3CD, STAT3
